Source: Rummagene, which extracts columns of genes from supplementary tables. Genes are given as human symbols even where the study used another organism, and not in the table's order.

Genes (6): IL4, IL17A, GAPDH, STAT1, TBX21, GATA3
Column: MI2025-3708640.nxml-Table_1-Gene

Paper: PMC12626703
